Paper: PMC11212995
Source: Rummagene, which extracts columns of genes from supplementary tables. Genes are given as human symbols even where the study used another organism, and not in the table's order.

Column: nihpp-2024.06.18.599563v1.nxml-Table_1-Gene; nihpp-2024.06.18.599563v1.nxml-Table_2-Gene
Genes (6): RAB31, PCTP, F13A1, PDE5A, MYL9, RAB1B

Column: NIHPP2024.06.18.599563v1-supplement-1.pdf-1-F13A1
Genes (10): RAB31, GAPDH, IFITM3, RAB1B, FLNA, PF4, PRKCQ, PDE5A, ALOX12, ITGA2B
